Source: Rummagene, which extracts columns of genes from supplementary tables. Genes are given as human symbols even where the study used another organism, and not in the table's order.

Genes (5): MAB21L3, ACKR2, DIO2, UBA7, DIO3
Column: ao2c06932.pdf-5-D1; ao2c06932.nxml--sample
Caption: volume (VL), Langmuir pressure (PL), and the porosity of coal samples are listed in **Table 3**  Porosity Characteristics and Methane Adsorption Capacity of Coal SamplesaD1D2D3D4D5D6D7D8

Paper: PMC9753176
